Source: Rummagene, which extracts columns of genes from supplementary tables. Genes are given as human symbols even where the study used another organism, and not in the table's order.

Genes (23): AXIN2 BRAF CARD11 CSF1R EPHA5 FANCA GRM3 ICOSLG INHA KAT6A LRP1B MCL1 MED12 MYC PIK3C2B RANBP2 RARA RET SMARCA4 SPTA1 TOP2A ZFHX3 ZNF703
Column: 13000_2021_1112_MOESM1_ESM.docx-0-Gene
Caption: At gross examination, liver resection showed a tumor-forming lesion of **1**  Additional file 1

Genes (6): CDK4 ERBB3 LAMP1 MET MYC ZNF703
Column: 13000_2021_1112_MOESM1_ESM.docx-1-Gene
Caption: At gross examination, liver resection showed a tumor-forming lesion of **1**  Additional file 1

Genes (5): ARID1B KRAS PBRM1 POLE TP53
Column: 13000_2021_Article_1112.nxml--Gene
Caption: At gross examination, liver resection showed a tumor-forming lesion of **1**  Mutations detected with Illumina TruSight Tumor 500 panel. Concerning all mutations as well as copy number alterations see Supplemental Table 1KRASTP53POLEPBRM1ARID1B

Paper: PMC8196506
